Paper: PMC4201580
Source: Rummagene, which extracts columns of genes from supplementary tables. Genes are given as human symbols even where the study used another organism, and not in the table's order.

Column: pone.0111039.s002.xls-Sheet1-Unnamed_3
Caption: antigens with signal intensity more than 2-fold higher in the patients is provided in **Table S2**  Signal intensities of antigen-antibody reactions and peptide sequences of the 18 antigens with a Protoarray signal intensity more than 2-fold higher in the patients than in the controls.(XLS)  Click here for additional data file
Genes (16): ANXA11 ACY1 PCLO RGS10 CAMKMT NCAM2 PARPBP NPY2R SH3GLB1 HNRNPH3 NEK7 DLG3 B3GALT4 MCCD1 GSG1L CAMK4
